Gene lists read by software from the paper's tables and supplementary files (Rummagene). Names were converted to human gene symbols, whatever the organism studied; row order is not kept.

Genes (415): ANXA2, FKBP8, MCM7, ERLIN2, RFC5, CLU, CHCHD3, PPP6C, IQGAP1, RHOF, MCU, RDH11, RPL27, SLC2A1, SLC25A11, CCT2, TUBB6, RAB14, HSD17B11, GPD2, RPS4X, DDX5, SLC25A6, MSH6, ATP2B1, EEF1G, SMC3, SMCHD1, UQCRC2, TMEM165, PBXIP1, PTGES, SCCPDH, PDIA3, ITGB1, ATP1A1, ATP5F1A, MSH2, MTARC1, DDX3X, H2AC20, LBR, PDIA6, SLC1A5, TUFM, UGGT1, SRPRB, RPS18, NBN, HNRNPA1, HS2ST1, RFC4, PFN1, CALU, STOML2, HCFC1, RANBP2, TERF2IP, SURF4, ATP5PO, SLC27A4, KPNB1, KHSRP, TECR, CCT4, RFC3, HNRNPH2, TMEM43, DNAJC11, ATAD3B, PDS5A, ATP5MK, UQCRQ, ANKRD28, TIMM50, RPL7, UQCRH, ERGIC1, SDHA, TUBA1C, GANAB, SCD, NDUFS3, SEC63, DPM1, HYOU1, YME1L1, ESYT2, HSD17B12, DHX9, NOMO2, DHCR24, RPL5, HKDC1, FLOT1, SYNCRIP, ACOT9, SLC27A2, CDC23, HACL2, PTGES2, RDH10, SLC25A5, TMEM33, GCDH, CDIPT, UFL1, RPS8, PTBP1, YWHAG, MBOAT7, CYC1, TFRC, TMPO, SLC25A4, NUMA1, ABCD1, PRKDC, TOMM40, SLC16A3, ATP5MF, CCDC47, ITPRIP, RPS16, LIG4, GNAI1, VDAC1, SSR1, RPL9, LANCL1, H2BC18, SFXN3, P4HB, HLA-B, SLC7A5, BSG, GNB2, ABCB10, FLNC, SCAMP3, TOR1AIP1, RAB13, RDH13, RPL30, RPL23, SFXN1, ATAD3A, ALDH3B1, SLC25A13, BOD1L1, VDAC3, DNAJC1, NUCLEOLIN, MYOF, EMD, SLC25A1, EXOC4, HNRNPL, TUBA4A, RAB5A, H1-2, RAB5C, WRN, RPS14, DAD1, PPP1CB, DYNC1I2, VKORC1, MUL1, TIMM21, RAP1A, CKAP4, SFXN4, TNFAIP2, DDX39B, SLC25A3, H2BC21, ANLN, PCBP1, LMNB2, MICOS13, SSRP1, IGF2BP1, TERF2, CAPZA1, LETM1, TXNDC12, SLC25A12, RFC2, PARP1, VAPA, ERP44, ACADVL, HNRNPD, IGF2R, RAB18, TMT1A, LMNB1, NDUFS1, PTRH2, AUP1, RDH14, ACSL3, YWHAE, HNRNPA2B1, MAP4, HADHA, PGRMC1, RAC1, NCEH1, EGFR, RDX, ALDH3A2, RPL14, RAD50, ANKRD44, YWHAZ, SSBP1, PREB, ANAPC7, BUB3, HMOX2, VCP, SSR3, MRPL39, LRPPRC, HADHB, CDKN2AIP, TMCO1, CEBPB, MTCH2, AIFM1, PTPN1, HSP90B1, MGST3, HLTF, COXFA4, HNRNPK, EEF1A2, H1-4, HSPD1, ALG1, UQCRC1, PCBP2, EXD2, MT-CO2, TUBG1, ACO2, HNRNPM, IMMT, ETFB, ILF3, NUP98, RPS20, SMC2, PCBP3, LIG3, RBMX, GALNT2, SLC3A2, HSP90AA1, SORT1, ACSL4, NDUFB4, C1QBP, LRRC59, XRCC6, PPP6R3, MCM3, NUP155, HNRNPH1, SSR4, XPO1, CANX, VKORC1L1, AGK, GRPEL1, RCC2, H1-3, DDX21, RPS27, ABCD3, GNAI2, SEC61A1, RCN3, SAMM50, CACYBP, CYCS, PPP6R1, RPA1, CISD2, ALPP, VDAC2, DNM2, TTI1, DYNC1H1, ERLIN1, RPS5, MRS2, STT3A, HNRNPU, PHB2, DHCR7, RPS11, VIM, RPLP0, ESYT1, NUP210, PGRMC2, SUPT16H, RUVBL1, NONO, RPL10A, DDX17, DNAJA3, RPLP2, YWHAQ, RPS27A, SEC22B, CPS1, HLA-C, ANKLE2, H2AC25, ERMP1, GNB4, HNRNPC, NDUFS2, H2AX, FAR1, RPL18A, SLC25A10, PRDX5, CCT3, MACROH2A1, ATP5MF-PTCD1, HNRNPF, HAX1, ACOT8, PHGDH, RPL11, CDKAL1, XRCC5, QSOX2, UBAC2, ACADM, MYBBP1A, MCM5, PON2, FLOT2, SDHB, QPCTL, TUBB, HNRNPR, RAE1, HSDL2, TP53BP1, DNAJC19, RCN1, ENGASE, ABHD16A, ATP2A2, EIF2S3, FNDC3B, ILF2, CPT1A, RPN2, GNB1, FAF2, HLA-A, RPN1, ATP5F1C, THEM6, SLC16A1, TARDBP, ATM, MTHFD1, CALR, TIMM23, ARHGEF2, NTPCR, RPS3A, ATP1B1, TMEM201, DHRS7B, HSPB1, XRCC4, PLOD3, RUVBL2, PPP1CA, SLC25A19, RAB1A, SEC61B, GNAS, DDOST, DNAJB11, H2AZ2, RPL12, BASP1, AFG3L2, RPL23A, SLC25A24, DDX39A, GLUD1, SERBP1, SMC1A, AGPS, NIPSNAP1, FBXL4, GNAI3, VAPB, RCN2, NDUFV1, RFC1, PCK2, TUBB4B
Column: EMBJ-42-e112094-s012.xlsx-Sheet_1_Raw_data-Unnamed_9
Caption: of mitochondrial proteins from the anti‐DNA‐PKcs pull‐down complex (Fig 2E and F, and Dataset **EV1**)  Dataset EV1  Click here for additional data file

Genes (110): HADHB, SLC25A4, HK2, HK1, MICOS13, OPA1, PCK2, ATP5PO, TIMM23, DNM2, SFXN1, SLC25A5, ATAD3B, GRPEL1, VDAC2, CYB5B, MUL1, CPT1A, MCL1, GNPAT, MTX1, MTHFD2, IDH3G, CYB5R3, GPD2, NDUFB9, DNAJC19, HACL2, SAMM50, ACO2, ATP5MK, MRPL39, MTX2, SLC25A6, TRMT10C, SFXN4, GLUD1, TOMM40, OXCT1, ATAD3A, ATP5PD, ATP5MF, COXFA4, SUCLA2, UQCR10, CISD2, C1QBP, RHOT2, OXA1L, TIMM17B, HSPD1, TARS1, CHCHD3, IMMT, CYCS, OCIAD2, MIMS1, CLPX, AFG3L2, MTCH2, DNM3, NDUFA10, UQCRQ, GDAP1, PAM16, AGK, NDUFB10, NDUFA6, ATP5F1B, SLC25A3, MCU, NLRX1, RARS2, TIMM21, HAX1, UQCRH, HKDC1, MTARC2, NDUFB4, PTGES2, DNM1, NIPSNAP1, NDUFA5, ACADVL, SFXN3, HCCS, RAF1, ME2, NDUFA13, DNAJC11, COX4I1, UQCRC1, MRPL10, TARS2, TFB2M, MTARC1, CYB5R1, MRPS33, MRPS22, NDUFS7, RHOT1, MRPL43, APOOL, SLC25A19, ASPNAT, MRPL38, VDAC3, VDAC1, MGST1, TIMM50
Column: EMBJ-42-e112094-s012.xlsx-Sheet_3_Mitochondrial_proteins-Unnamed_0
Caption: of mitochondrial proteins from the anti‐DNA‐PKcs pull‐down complex (Fig 2E and F, and Dataset **EV1**)  Dataset EV1  Click here for additional data file

Genes (21): HK2, DNM1, MTCH2, TOMM40, NIPSNAP1, NLRX1, HAX1, CPT1A, GDAP1, DNM3, RHOT2, RHOT1, ACO2, CISD2, VDAC3, VDAC1, DNM2, HK1, HKDC1, VDAC2, SAMM50
Column: EMBJ-42-e112094-s012.xlsx-Sheet4_Outer_membrane_proteins-Unnamed_0
Caption: of mitochondrial proteins from the anti‐DNA‐PKcs pull‐down complex (Fig 2E and F, and Dataset **EV1**)  Dataset EV1  Click here for additional data file

Paper: PMC10015379
